Paper: PMC6356398
Source: Rummagene, which extracts columns of genes from supplementary tables. Genes are given as human symbols even where the study used another organism, and not in the table's order.

Column: cells-08-00063.nxml--Gene
Caption: using a Bio-Rad iCycler, ABgene reagents (Fisher scientific, Pittsburgh, PA, USA) using appropriate primers (**Table 1**)  Nucleotide sequences of mouse primers used for RT-PCRGAPDHBMP-2RUNX-2OsteocalcinIL-6IL-1TNFRELABirc3
Genes (5): TNF GAPDH RELA IL6 IL1B
